Paper: PMC5740557
Gene lists read by software from the paper's tables and supplementary files (Rummagene). Names were converted to human gene symbols, whatever the organism studied; row order is not kept.

Column: jmedgenet-2017-104811.nxml--Gene_with_likely_pathogenic_variant
Caption: The spectrum of pathogenic variants is summarised in **table 3**  Genes with likely pathogenic variants in the steroid-resistant nephrotic syndrome group and haematuria/Alport syndrome groupAge group*NPHS1WT1NPHS2LMX1BINF2LAMB2MYH9PLCE1ACTN4SCARB2SMARCAL1TRPC6COL4A3COL4A4COL4A5Total
Genes (15): ACTN4, COL4A3, COL4A4, COL4A5, INF2, LAMB2, LMX1B, MYH9, NPHS1, NPHS2, PLCE1, SCARB2, SMARCAL1, TRPC6, WT1

Column: jmedgenet-2017-104811supp002.docx-1-Gene
Genes (17): ACTN4, ALMS1, APOL1, COL4A3, COL4A4, COL4A5, INF2, LAMB2, LMX1B, MYH9, NPHS1, NPHS2, PMM2, SCARB2, SMARCAL1, TRPC6, WT1

Column: jmedgenet-2017-104811supp002.docx-2-Gene
Genes (20): ACTN4, ALG1, ARHGAP24, CD2AP, COL4A3, COL4A4, COL4A5, COQ2, INF2, LAMB2, LMX1B, MYH9, MYO1E, NPHS1, NPHS2, PLCE1, PMM2, PTPRO, TRPC6, WT1
